Paper: PMC10854658
Source: Rummagene, which extracts columns of genes from supplementary tables. Genes are given as human symbols even where the study used another organism, and not in the table's order.

Column: cancers-16-00514.nxml-Table_1-Gene
Genes (14): ASXL1, CBL, CUX1, DNMT3A, EZH2, NFE2, RUNX1, SF3B1, SH2B3, SRSF2, TET2, TP53, U2AF1, ZRSR2
